Paper: PMC8484954
Gene lists read by software from the paper's tables and supplementary files (Rummagene). Names were converted to human gene symbols, whatever the organism studied; row order is not kept.

Column: fonc-11-733478.nxml--Gene1
Caption: 1C. The top 20 pairs that had a high combined score are listed in **Table 2**  The top 20 pairs of the PPI network with high combined scoreDNMT3ACCND1NOTCH1TSC2CDH1MAPK3RARAIRS2ABL1MLL3KEAP1NOTCH2ERBB2
Genes (13): ABL1, ABL2, CDH1, DNMT3A, ERBB2, EZH2, FBXW7, GATA3, IRS2, KMT2C, MAPK3, NOTCH1, NTRK1

Column: fonc-11-733478.nxml--Gene2
Genes (13): ABL1, CCND1, CDH1, DNMT3A, ERBB2, IRS2, KEAP1, KMT2C, MAPK3, NOTCH1, NOTCH2, RARA, TSC2
